Source: Rummagene, which extracts columns of genes from supplementary tables. Genes are given as human symbols even where the study used another organism, and not in the table's order.

Genes (9): GAPDH GPX2 CYP3A4 IL1B ICAM1 SLC51A DDIT3 ABCB4 ERCC6
Column: 11671_2018_2684_MOESM1_ESM.docx-2-Gene_symbol
Caption: plasma (55%, v/v) at a constant speed of 250 rpm at 37 °C for **1**  Figure S1. Bare and PC on AuNP surface charge- and size-dependent surface plasmon resonance in complete EMEM* as indicated by UV-Vis spectra at 0 h at 37°. Bare, no protein corona; PC, human plasma protein corona; *, Eagle’s Minimum Essential Medium (EMEM) supplemented with 10% FBS (ATCC®, Manassas, VA). Table S1. Primer Sequences and Analysis of Gene Expression in C3A cells exposed to the 40 nm Bare PEG-AuNP at Median Lethal Concentrations (LC50). Table S2. Gene Expression in Mitochondrial Fatty Acid β-oxidation and Mitochondrial Energy Metabolism in C3A Cells after 24 h Exposure to a Median Lethal Concentration (LC50) of the 40 nm PEG-AuNP. Table S3. Gene Expression in Apoptosis, DNA Damage & Repair, and Necrosis in C3A Cells after 24 h Exposure to a Median Lethal Concentration (LC50) of the 40 nm PEG-AuNP. Table S4. Gene Expression in ER Stress & Unfolded Protein Response, and Heat Shock Response in C3A Cells after 24 h Exposure to a Median Lethal Concentration (LC50) of the 40 nm PEG-AuNP. Table S5. Gene Expression in Necrosis, Oxidative Stress & Antioxidant Response and Phase I Metabolism in C3A Cells after 24 h Exposure to a Median Lethal Concentration (LC50) of the 40 nm PEG-AuNP. Table S6. Gene Expression in Cholestasis, Phospholipidosis & Steatosis in C3A Cells after 24 h Exposure to a Median Lethal Concentration (LC50) of the 40 nm PEG-AuNP. Table S7. Gene Expression in Drug Efflux and Uptake Transporters in C3A after 24 h Exposure to a Median Lethal Concentrations of the 40 nm PEG-AuNP. (DOCX 168 kb)

Genes (47): ACOX1 OGDH ECHS1 CPT1A ACADM ACLY GCDH ACOT8 ACOT7 MDH2 SDHB ACOT6 SUCLG2 ACAD11 IDH2 ACAA1 SUCLG1 ACOX2 IDH3B BDH2 CYC1 ACOX3 UCP2 CROT CPT2 ACAT1 ACAA2 COX6B1 ACOT1 ACADSB CRAT DLD SUCLA2 ACADS ACO2 HADHA SDHD EHHADH FH CS IDH3A DECR1 ACOT9 IDH3G ACAD9 UCP1 SDHA
Column: 11671_2018_2684_MOESM1_ESM.docx-3-Symbol

Genes (48): CLEC18A BAX CFLAR APAF1 FADD BID RAD51 CASP7 TNFRSF1A ABL1 CASP9 ERCC2 MGMT GADD45A CASP3 BRCA1 PCNA AKT1 ALB BAD XIAP TNFRSF10A BCL2L1 TP53 ERCC6 XRCC5 APEX1 MLH1 BCL2 ERCC1 TNFRSF10B BRCA2 PRKDC CHEK2 BAK1 CHEK1 ERCC5 PARP1 OGG1 LIG4 FAS MDM2 XRCC1 CDKN1A XPA TNFSF10 MCL1 ERCC3
Column: 11671_2018_2684_MOESM1_ESM.docx-4-Symbol

Genes (44): FBXO6 PFDN5 MBTPS1 SYVN1 HSP90AA1 DNAJA2 HSF1 EIF2AK3 DNAJA1 HTRA2 HSPA9 DDIT3 EDEM1 NUCB1 DNAJB6 HSPA4 HSPA1L XBP1 HSPA1A HSPA5 HSPA1B ATF6 HSPH1 HSPA8 DNAJB1 HSPB1 HSPE1 UBE2J2 HSF2 DERL1 DNAJA3 ATF4 HSPBAP1 UBXN4 AMFR SELENOS HSPD1 DNAJC3 HSP90AB1 VCP OS9 DNAJC5 UBE2G2 HSP90B1
Column: 11671_2018_2684_MOESM1_ESM.docx-5-Symbol

Genes (27): CAT PRDX1 PRDX2 NUDT13 ATP6V1G2 RAB25 GPX4 GRB2 TXNIP PPP1R15B MACO1 TXNL4B TIPE1 SPATA2 PVR NUDT15 DEFB1 DHCR24 CYP3A4 SOD1 ESD COMMD4 BMF PRDX6 GPX1 GPX2 PARP2
Column: 11671_2018_2684_MOESM1_ESM.docx-6-Symbol

Genes (45): ESR1 MANBA CD36 SMPD1 STBD1 ATP8B1 MRPS18B TGFB1 NR1H4 ASNS LSS POR PPARA DLAT APOE ADK FASN SLC2A3 ASAH1 HPN PNPLA3 MLX EPHX1 INHBE ENO1 SLC51A IL1B TAGLN KHK ALDH1A1 TIMM10B ALDH2 ICAM1 CES2 SLC51B CTSB MAPK8 SREBF1 RDX PCCA ACACA NUP210 COMT WIPI1 JAG1
Column: 11671_2018_2684_MOESM1_ESM.docx-7-Symbol

Genes (30): ABCC4 SLC38A2 SLC31A1 SLC7A11 SLC7A6 ABCD3 SLC22A3 SLC22A7 ABCC3 SLC2A1 ABCD1 ABCB4 SLC3A2 SLC2A2 ABCB1 TAP2 SLC7A7 SLCO4A1 ABCC2 ABCD4 SLC2A3 SLC19A2 SLC28A1 SLC22A9 SLC29A1 TAP1 SLCO2B1 SLC7A5 SLC38A5 ABCG8
Column: 11671_2018_2684_MOESM1_ESM.docx-8-Symbol

Paper: PMC6134879
